Gene lists read by software from the paper's tables and supplementary files (Rummagene). Names were converted to human gene symbols, whatever the organism studied; row order is not kept.

Genes (19): ANKS4B BDH1 EDAR FBLN1 FCER1A FRY HLA-DPB1 IL13 IL6 LIN28B LRP1 MEAK7 OSBPL3 PPP2R2B RAB22A RAD50 SRL TNFSF4 TRAF3
Column: v1.xml-Table_3-GISP

Genes (20): ADGRV1 ANKS4B BATF3 BDH1 COL26A1 DYNLT5 FCER1A HAND1 HLA-DPB1 IL13 LRP1 MEAK7 OSBPL3 PXDNL RAD50 SLC13A3 SRL STAT6 STT3B TLL1
Column: v1.xml-Table_3-Unnamed_4

Paper: PMC4510949
